Gene lists read by software from the paper's tables and supplementary files (Rummagene). Names were converted to human gene symbols, whatever the organism studied; row order is not kept.

Genes (7): ATP8B1, MYO5B, TJP2, ABCB11, ABCB4, NR1H4, USP53
Column: v1.xml-Table_1-Genetic_defect

Paper: PMC10074157
